Paper: PMC2741462
Gene lists read by software from the paper's tables and supplementary files (Rummagene). Names were converted to human gene symbols, whatever the organism studied; row order is not kept.

Column: 1476-4598-8-67.nxml--Gene_Name
Caption: To confirm that clones encoding the sequenced genomic elements (Figure **1**)  Nearby gene mapping of validated ChIP-cloned sequencesSMYD2PTPN14PRG4C1orf27TPRECM1ADAMTSL4C1orf138APH1AWDR63BCL10C1orf52DARS2ZBTB37SERPINC1CENPLDTLINTS7LPGAT1GALMGEMIN6SFRS7HNRPLLFAIMFOXL2PIK3CBSHRMLOC345079LOH12CR1CREBL2DUSP16MANSC1CMASST8SIA1ABCC9WDR51BDUSP6ERCC5SLC10A2KLF12RAD51L1ZFP36L1GABRA5GABRB3ZNRF1ZFP1LDHDWDR59NOMO3ABCC6CSPG3KIAA0892TM6SF2HAPLN4MTM1MTMR1CD99L2
Genes (55): PRG4, KLF12, MTMR1, ECM1, SRSF7, FOXL2, CREBL2, BCL10, DUSP6, ADAMTSL4, ZFP36L1, MANSC1, SERPINC1, GABRB3, CD99L2, POC1B, RAD51B, GALM, TPR, CMAS, MAU2, ABCC6, DNAI3, SLC10A2, ST8SIA1, ABCC9, CENPL, WDR59, PTPN14, TM6SF2, HAPLN4, FAIM, DUSP16, GEMIN6, C1orf52, LDHD, BORCS5, ERCC5, ODR4, INTS7, MTM1, SMYD2, ZFP1, SHROOM3, NCAN, DARS2, HNRNPLL, DTL, ZNRF1, LPGAT1, APH1A, GABRA5, PIK3CB, NOMO3, ZBTB37
